Paper: PMC13173951 (part 2 of 2)
Gene lists read by software from the paper's tables and supplementary files (Rummagene). Names were converted to human gene symbols, whatever the organism studied; row order is not kept.

Column: 13058_2026_2270_MOESM2_ESM.xlsx-HCC1806-up_down-Unnamed_28
Genes (2154): A2ML1, A4GALT, AADAC, ABCA1, ABCB10, ABCB9, ABCC3, ABCC5, ABCG1, ABHD12, ABHD14A, ABHD3, ABHD5, ABI3BP, ABLIM1, ABTB1, ACAT2, ACKR3, ACLY, ACOT11, ACOT13, ACOT7, ACSF2, ACTA2, ACTN1, ACTN4, ACTR1B, ACTR2, ACTRT3, ACY1, ACYP2, ADA, ADAMTS1, ADAP1, ADCK2, ADD3, ADGRF1, ADGRG1, ADGRG5, ADGRL2, ADIPOR2, ADK, ADM, ADORA1, ADPGK, ADPRS, ADRB2, ADRM1, ADSS1, AEN, AFAP1, AFAP1L2, AFF4, AFG2B, AFMID, AGAP3, AGBL5, AGFG1, AGGF1, AGO2, AGPAT1, AGRN, AHCTF1, AHCYL1, AHNAK2, AIDA, AIF1L, AK2, AK3, AKAP7, AKR1A1, AKR1B1, AKR1B10, AKTIP, ALCAM, ALDH1L2, ALDH2, ALDH3A1, ALDH3A2, ALDH5A1, ALDH6A1, ALDH7A1, ALG13, ALG6, ALG8, ALKBH2, ALOX5, ALPK1, AMD1, AMFR, AMMECR1, ANAPC11, ANAPC4, ANG, ANGPTL4, ANKDD1A, ANKRA2, ANKRD1, ANKRD46, ANO1, ANTXR1, ANTXR2, ANXA10, ANXA4, ANXA6, AP2B1, AP2M1, APEH, APOBEC3B, APOBEC3F, APPBP2, APPL1, ARB2A, ARF1, ARHGAP12, ARHGAP21, ARHGEF3, ARHGEF7, ARIH1, ARL16, ARL17B, ARL2, ARMCX2, ARMCX3, ARPC1B, ARPC3, ARPC4, ARPC5L, ASB3, ASIC1, ASMTL, ASNS, ASNSD1, ASPH, ASS1, ATAD3A, ATF3, ATF5, ATF7IP2, ATG14, ATG3, ATG5, ATG7, ATL3, ATOSA, ATP1B3, ATP2A2, ATP2B4, ATP2C1, ATP6AP1, ATP6AP2, ATP6V0A2, ATP6V0B, ATP6V0C, ATP6V0D1, ATP6V1B1, ATP6V1E2, ATRIP, AURKA, AVEN, AVPI1, AXL, B2M, B3GALNT1, B3GALNT2, B3GLCT, B4GALNT1, B4GALT3, BABAM2, BAG3, BAG6, BAIAP2L2, BARX2, BASP1, BAX, BAZ2B, BBS2, BCAR3, BCAS4, BCCIP, BCHE, BCL11A, BCL2L1, BCL3, BCL6, BCL7B, BCLAF1, BDNF, BEX1, BICRAL, BID, BIRC3, BLOC1S5, BLVRB, BMI1, BMP4, BMPR1A, BNIP3, BOLA2, BPHL, BPNT2, BRI3BP, BRMS1, BRPF1, BRWD1, BST2, BTAF1, BTBD1, BTBD16, BTBD2, BTBD3, BTBD6, BTBD7, BTG1, BTG3, BTN3A1, BTN3A2, BTN3A3, BUB1B, C1QBP, C1QTNF1, C1QTNF6, C2CD4B, C3, CA9, CACYBP, CAD, CALB1, CALB2, CALCOCO2, CALM1, CALML5, CAMK2N1, CAP2, CAPRIN2, CARHSP1, CARM1, CASP1, CAST, CAV2, CBFA2T2, CBFB, CBLB, CBR3, CBR4, CBX3, CBX5, CBX7, CCDC106, CCDC127, CCDC51, CCDC59, CCDC74A, CCDC74B, CCDC85B, CCDC86, CCDC92, CCL20, CCN2, CCN6, CCNA1, CCNA2, CCNC, CCND1, CCND3, CCNE1, CCNE2, CCNY, CCPG1, CCT2, CCT6A, CD163L1, CD24, CD2BP2, CD302, CD47, CD68, CD69, CD81, CDC16, CDC25A, CDC42EP5, CDCA3, CDH10, CDH15, CDH3, CDK2AP1, CDK5RAP3, CDK6, CDK7, CDKN2D, CDS1, CEBPB, CEBPD, CEL, CELF1, CENATAC, CENPA, CENPM, CEP43, CEP44, CEP55, CEP68, CEP78, CETN2, CFAP36, CFB, CFD, CFH, CGGBP1, CGNL1, CHAC2, CHAMP1, CHCHD3, CHD7, CHEK1, CHIC2, CHKA, CHMP1B, CHMP2A, CHORDC1, CHRNA5, CHST14, CHST3, CHSY1, CHUK, CIP2A, CISD1, CISD2, CITED4, CKAP4, CKB, CLCA2, CLDND2, CLIC3, CLIP4, CLK3, CLTA, CLTB, CLYBL, CMTM7, CMTM8, CNFN, CNKSR3, CNN3, CNOT9, COBLL1, COCH, COG6, COL18A1, COL4A5, COL4A6, COL5A1, COL5A2, COL6A1, COL7A1, COMMD1, COMMD10, COMMD4, COPG2, COQ5, COQ9, COX17, COX20, CPD, CPE, CPNE1, CPNE8, CPSF1, CPVL, CRABP2, CRACR2B, CREBZF, CREG1, CRELD2, CREM, CRIP1, CRIP2, CRTAP, CRY1, CRYL1, CSNK1A1, CSNK2A2, CSRP2, CST3, CSTF3, CTNNBIP1, CTNS, CTPS1, CTPS2, CTSB, CTSF, CTSH, CTSL, CTTN, CUL2, CUL4A, CWC15, CXADR, CXCL1, CXCL16, CXCL6, CXCL8, CXXC5, CYB561D2, CYB5B, CYB5D2, CYB5R4, CYBRD1, CYP27B1, CYP2J2, CYP2S1, CYP4F11, CYP4X1, CYP51A1, CYTH1, CYTH3, DAB2, DAG1, DBI, DBN1, DBP, DBR1, DBT, DCAF11, DCAF7, DCAKD, DCBLD2, DCK, DCP2, DCTD, DCTN1, DCUN1D3, DCUN1D4, DCUN1D5, DCXR, DDA1, DDIT4, DDIT4L, DDR1, DDX21, DDX31, DDX42, DDX46, DDX5, DDX55, DEF8, DEFB1, DEGS1, DENND1A, DENND2A, DENND3, DENND4C, DENND6B, DERL2, DGAT1, DGUOK, DHCR24, DHCR7, DHDH, DHPS, DHRS11, DHRS3, DHRS4, DHRS9, DHX30, DHX37, DHX40, DHX9, DIABLO, DIPK1A, DISP1, DKC1, DKK1, DKK3, DLC1, DLK2, DLL1, DLL3, DMAC2L, DNAAF10, DNAH2, DNAJA1, DNAJA4, DNAJB1, DNAJB11, DNAJB12, DNAJB6, DNAJC4, DNAJC7, DNAJC9, DNAL1, DNAL4, DNASE2, DNLZ, DNMT3B, DONSON, DPCD, DPM3, DPYD, DRC11, DRD4, DSTYK, DTX2, DUS2, DUS3L, DUSP10, DUSP5, DUSP6, DUT, DYNC2LI1, DYNLT2B, DYRK1A, DYRK4, E2F3, E2F4, E2F7, EBAG9, EBI3, EBNA1BP2, EBP, ECD, ECH1, ECT2, EDEM1, EDEM2, EDEM3, EDN1, EEF1B2, EEF1E1, EFEMP1, EFHD1, EFNA1, EFR3A, EGFLAM, EGFR, EGLN2, EGLN3, EGR1, EHBP1, EID2, EIF2B1, EIF2B4, EIF3F, EIF3H, EIF3K, EIF4A3, EIF4B, EIF4G1, EIF4G2, EIF5A2, ELAPOR1, ELAVL1, ELF3, ELL3, ELOA, ELOC, ELOVL6, EMD, EMG1, EMP3, ENO2, ENOPH1, ENSA, EPAS1, EPDR1, EPHA3, EPHX2, EPHX4, EPM2AIP1, EPOR, EPSTI1, ERRFI1, ESYT2, ETF1, ETS2, ETV4, ETV5, EVI5L, EVL, EWSR1, EXOC7, EXOSC1, EXOSC3, EXOSC6, EXOSC8, EXOSC9, EXT1, EYA3, F11R, F2R, F3, FABP5, FABP6, FADS1, FAF2, FAHD2B, FAIM, FAM107B, FAM117B, FAM120B, FAM161A, FAM168B, FAM20C, FAM234A, FAM24B, FAM3B, FAM3C, FAM43A, FAM50A, FAM53C, FAM91A1, FANCB, FANCL, FAR2, FAS, FASN, FASTKD4, FAT1, FAT3, FBL, FBLN1, FBLN2, FBP1, FBXL13, FBXO11, FBXO17, FBXO28, FBXO3, FBXO32, FBXO5, FBXO8, FBXW9, FCGBP, FDFT1, FEM1A, FEN1, FEZ1, FEZ2, FGFBP1, FGFR3, FHL2, FJX1, FKBP4, FLI1, FLNA, FLNB, FLRT3, FMN2, FMO3, FNBP1, FNBP1L, FNDC4, FNTA, FOLR1, FOS, FOSL1, FOXA1, FOXA2, FOXD1, FOXM1, FOXN2, FOXN3, FOXO3, FPR3, FRAS1, FRMD8, FRS3, FST, FTH1, FTL, FTO, FUCA1, FUT3, FUT4, FUT8, FXYD5, FYB1, FZD2, FZD7, G3BP1, G6PD, GAA, GABPB2, GABRP, GADD45A, GADD45B, GAL, GALC, GALK1, GALM, GALNT11, GAR1, GARIN5A, GATA2, GATA3, GATC, GATM, GBP1, GBP2, GBP4, GCA, GCAT, GCLM, GCN1, GCNT1, GDE1, GDF15, GGCX, GHITM, GIPC1, GJA1, GJA3, GJB2, GJB3, GJB5, GJB6, GLCE, GLIPR2, GLRX3, GLS, GMFB, GMPPB, GMPR2, GMPS, GNA12, GNAI2, GNL3, GOLGA7, GOLIM4, GOT1, GPATCH4, GPC4, GPM6A, GPN3, GPR108, GPR137, GPR160, GPR37, GPR87, GPRC5A, GPSM1, GPX1, GPX2, GPX3, GPX7, GRB14, GRIN3B, GRK2, GRK5, GRN, GSDMC, GSDMD, GSTA4, GSTK1, GSTO2, GSTZ1, GTF2A2, GTF2H5, GTF3C6, GTPBP8, GUCY1A1, H2BC5, H3-3B, HACD1, HACD2, HACL2, HADHA, HADHB, HAGHL, HAND1, HASPIN, HAUS4, HBE1, HBP1, HBQ1, HCAR1, HCFC1, HCFC1R1, HDDC3, HEG1, HELLS, HELZ2, HERC5, HES1, HEXD, HFE, HIF1A, HIGD1A, HKDC1, HLA-A, HLA-B, HLA-C, HLA-DMA, HLA-DMB, HLA-DRA, HLA-E, HLA-F, HLA-G, HMGA2, HMGB1, HMGCL, HMGCR, HMGCS1, HMGN2, HMSD, HNRNPA2B1, HNRNPA3, HNRNPAB, HNRNPD, HNRNPH1, HNRNPK, HNRNPM, HNRNPR, HOMER2, HOOK2, HOXB2, HP1BP3, HPCAL1, HPGD, HPS1, HRAS, HS3ST3A1, HSD17B1, HSD17B10, HSD17B12, HSD17B8, HSP90AA1, HSPA14, HSPA1B, HSPA2, HSPA4, HSPA8, HSPA9, HSPH1, HTRA2, IARS2, ICAM2, ICE2, IDE, IDI1, IDO1, IDS, IFI16, IFI27L1, IFI27L2, IFI35, IFI44, IFI6, IFIH1, IFIT1, IFIT2, IFITM1, IFITM3, IFNAR2, IFRD1, IFRD2, IFT27, IFT56, IGBP1, IGF2BP2, IGFBP3, IGFBP5, IGFBP6, IGSF3, IKBIP, IKBKG, IL10RB, IL11RA, IL13RA1, IL1A, IL7R, ILDR1, IMMP2L, IMP3, IMP4, IMPA1, IMPA2, INA, INF2, ING1, INHBB, INO80C, INSIG1, INTS2, IP6K1, IQCK, IRAK1, IRF1, IRF2BP2, IRS2, IRX4, ISCU, ISL1, ISYNA1, ITFG1, ITFG2, ITGA2, ITGB1, ITGB2, ITGB3BP, ITGB4, ITGB5, ITPKA, IVNS1ABP, JADE2, JAK1, JARID2, JMJD8, JPT1, JUN, JUP, KANK1, KATNAL1, KBTBD3, KCNG1, KCNK1, KCNMB4, KCNS1, KCTD14, KDM2A, KDM5B, KHNYN, KHSRP, KIAA0040, KIF1B, KIF23, KIF3B, KIF5B, KIFBP, KISS1R, KIT, KLF9, KLHDC2, KLHL12, KLHL24, KLHL29, KLHL42, KLK5, KMT5B, KPNA3, KREMEN2, KRT13, KRT14, KRT15, KRT17, KRT4, KRT80, KYAT1, KYAT3, LACTB, LACTB2, LAIR2, LAMA4, LAMB1, LAMB3, LAMC1, LAMC2, LAMP1, LAMP2, LAMP3, LAMTOR2, LANCL1, LBH, LBR, LCLAT1, LCMT2, LCN2, LDAF1, LDLR, LEMD2, LEMD3, LFNG, LGALS3BP, LGALS8, LGTN, LHPP, LHX2, LIMA1, LIN54, LIN9, LIPA, LIPC, LIPG, LITAF, LLPH, LMBRD1, LMCD1, LMNB1, LMO2, LMO4, LPCAT3, LPIN1, LRFN4, LRG1, LRP11, LRP8, LRPPRC, LRR1, LRRC20, LRRC38, LRRC57, LRRC58, LRRC8D, LRRFIP2, LRWD1, LSG1, LSS, LTB, LTBP2, LTBP3, LTBP4, LTBR, LTO1, LTV1, LVRN, LY6E, LY96, LYAR, LYPD6, LYPD6B, LYPLAL1, LYSMD2, M6PR, MAB21L1, MACROD1, MACROH2A1, MAGEA10, MAGEA3, MAGEB2, MAGEC2, MALL, MAMDC2, MAN2B1, MANEA, MANF, MAOA, MAP3K1, MAP3K8, MAP4K1, MAP6D1, MAP7D1, MAPK13, MAPK15, MAPK8IP3, MAPKAPK3, MARCKS, MATK, MATN2, MB, MBD6, MBNL1, MC1R, MCEE, MCL1, MCM4, MCRIP1, MCRS1, MDH1, MED19, MED29, MED30, MEIS2, MELK, METAP2, METRN, METTL1, METTL27, MFAP2, MFAP3, MFSD1, MFSD11, MGAT1, MGAT3, MGAT4A, MICB, MIF4GD, MIPOL1, MIX23, MKNK2, MKRN1, MKRN2, MLKL, MLLT11, MMP1, MMP13, MMP7, MMUT, MPRIP, MPV17, MPZL2, MRI1, MRM2, MRPL1, MRPL20, MRPL3, MRPL33, MRPL4, MRPL42, MRPL43, MRPL47, MRPL54, MRPL55, MRPS12, MRPS16, MRPS21, MRPS33, MRRF, MRTO4, MSRA, MST1, MST1R, MT1E, MT1F, MT1X, MTA1, MTCP1, MTDH, MTFP1, MTIF2, MTMR11, MTMR2, MTSS1, MUC16, MUC20, MVK, MXD4, MXRA5, MYEOV, MYL12A, MYLIP, MYO10, MYO1B, MYO1D, N4BP2L1, NAA50, NABP1, NACC2, NAMPT, NAP1L1, NAPRT, NARF, NAV2, NAXD, NBEA, NCAM2, NCAPD2, NCAPD3, NCEH1, NCK1, NCK2, NCKIPSD, NCLN, NCOA3, NDC1, NDRG1, NDRG4, NDUFA7, NDUFAF2, NDUFAF3, NDUFB7, NDUFB8, NECTIN3, NEDD9, NEK1, NEK7, NEMP1, NETO2, NFASC, NFIX, NFKBIA, NFKBIB, NGLY1, NGRN, NHLRC2, NIBAN1, NINJ1, NIP7, NIPA2, NIPAL3, NIPBL, NIPSNAP2, NIPSNAP3A, NIT2, NKD2, NKIRAS1, NLGN2, NLGN4X, NLRP2, NLRP7, NMB, NMD3, NME1, NME2, NME4, NME6, NMNAT3, NMU, NOL11, NOL6, NOLC1, NOP16, NOP2, NOP56, NOTCH2NLA, NOTCH3, NOXA1, NOXO1, NPAS1, NPEPL1, NPL, NPRL2, NPW, NQO1, NR1H3, NR2F1, NR5A2, NRAS, NRBP1, NRBP2, NRG1, NRIP3, NRSN1, NRSN2, NSDHL, NSMAF, NSMCE1, NT5DC2, NT5DC3, NT5E, NTAQ1, NTN4, NTSR1, NUCLEOLIN, NUDT14, NUDT15, NUP50, NUP54, NUP88, NVL, OAS2, OASL, OCEL1, OCIAD2, ODC1, OLFM4, OLFML2A, OLR1, OMA1, OPN3, OPTN, OR4K15, ORC3, OSBPL10, OSBPL6, OSGEPL1, OSGIN1, OTUD6B, OXR1, P2RX2, P3H2, P4HB, PAAF1, PABIR1, PABIR2, PABPC4, PACSIN1, PADI3, PAF1, PAK1IP1, PAK4, PALM, PAM, PANK2, PAPOLA, PAPSS2, PAQR8, PARL, PARP10, PAWR, PAXIP1, PBRM1, PCBD1, PCCA, PCDH7, PCED1A, PCED1B, PCGF2, PCGF6, PCK2, PCLAF, PCMTD1, PCMTD2, PCNT, PCNX1, PCOLCE2, PCSK6, PCSK7, PCSK9, PCTP, PCYOX1, PCYOX1L, PDCD6IP, PDCL3, PDE5A, PDE6D, PDLIM1, PDSS1, PDXP, PELI1, PELO, PEX11B, PEX11G, PEX7, PFKFB3, PFKFB4, PFKL, PFN2, PGAM1, PGAM4, PGBD3, PGK1, PGLS, PHAX, PHF19, PHF21A, PHLDA1, PHLDA2, PHRF1, PHTF1, PI3, PICALM, PICK1, PIGF, PIGS, PIGT, PIGW, PIK3C2A, PIN1, PIP4K2A, PIP4K2C, PKM, PKN1, PKP1, PLA2G10, PLA2G4B, PLAAT3, PLAAT4, PLAGL1, PLAT, PLAU, PLCE1, PLCXD3, PLD1, PLD2, PLD3, PLEK2, PLEKHA1, PLEKHB2, PLK4, PLOD2, PLPP1, PLPP2, PLS1, PLSCR1, PLSCR4, PLTP, PM20D2, PMEPA1, PMF1, PMM1, PNCK, PNN, PNPLA6, PODXL2, POLA1, POLA2, POLE4, POLQ, POLR1H, POLR2D, POLR2H, POLR2L, POLR3B, POLR3G, POLR3GL, POMP, POP1, POP5, PPA2, PPARG, PPCS, PPFIBP2, PPHLN1, PPIC, PPIL6, PPM1B, PPM1H, PPME1, PPP1CA, PPP1CB, PPP1R14A, PPP1R14B, PPP1R14C, PPP1R16A, PPP1R2, PPP1R21, PPP2CA, PPP2R1B, PPP2R2C, PPP2R2D, PPP4R3B, PPRC1, PRC1, PRCP, PRDM4, PRDX2, PREB, PRELID1, PREP, PRKAA1, PRKAG2, PRKAR1B, PRKCA, PRKCI, PRKCQ, PRKCSH, PROM1, PROM2, PRPF38A, PRPS2, PRPSAP1, PRRX2, PRSS12, PRSS3, PSMA1, PSMA2, PSMA4, PSMB1, PSMB10, PSMB6, PSMB8, PSMB9, PSMC1, PSMC2, PSMC3, PSMC6, PSMD1, PSMD11, PSMD12, PSMD6, PSME1, PSMF1, PSMG1, PSTPIP2, PTDSS1, PTGDS, PTGES, PTGFRN, PTHLH, PTK2, PTP4A1, PTP4A3, PTPMT1, PTPN13, PTPN20, PTPRA, PTPRK, PTPRU, PTS, PTTG1IP, PUDP, PUM3, PWP1, PYCARD, PYGL, QPCT, QPRT, QRICH1, QTRT2, RAB10, RAB11FIP5, RAB21, RAB25, RAB26, RAB35, RAB36, RAB38, RAB40B, RABEP1, RABL3, RAD23A, RAD23B, RAD51AP1, RAF1, RALGAPA1, RALGDS, RAN, RANBP1, RAP1GDS1, RASD2, RASSF1, RASSF5, RBCK1, RBKS, RBL2, RBM12, RBM14, RBM17, RBM3, RBM4, RBM5, RBM6, RBM7, RBMS1, RBP1, RBP7, RBPMS2, RDH10, RDH11, RDM1, REEP5, REEP6, REL, RER1, RETREG1, REXO2, RFC3, RFC5, RFNG, RFTN1, RGL2, RGS11, RGS16, RGS2, RGS20, RGS7, RHBDF2, RHOA, RHOT1, RIMS3, RIN2, RIOK1, RIOK2, RIPK4, RIPPLY3, RNASE4, RNASEH2A, RNASEK, RNASEL, RNASET2, RNF121, RNF14, RNF144A, RNF144B, RNF20, RNF34, RO60, ROBO1, RPL12, RPL13, RPL13A, RPL14, RPL15, RPL17, RPL22, RPL23, RPL23A, RPL29, RPL34, RPL41, RPL6, RPL7L1, RPL8, RPL9, RPN1, RPP25, RPP40, RPS15A, RPS26, RPS28, RPS29, RPS6KA2, RPSA, RRAGB, RRAGD, RRAS, RRM2, RRP12, RRP7A, RRS1, RSL24D1, RSRC1, RTCA, RTKN, RTN4, RTTN, RUMY4, RUNDC3B, RWDD2A, S100A2, S100A3, S100A8, S100A9, S100P, S1PR5, SAA1, SAA2, SAA4, SACK1A, SACK1B, SACK1D, SAMD4B, SAMD5, SAR1B, SARS2, SAT1, SCAF11, SCAP, SCARA3, SCD, SCNN1A, SCPEP1, SCRN1, SCYL2, SDF2L1, SDHA, SDSL, SEC11C, SEC13, SEC22C, SEC23IP, SEC61A1, SEH1L, SELENON, SELENOS, SELENOT, SEMA3A, SEMA3B, SEMA4F, SENP5, SEPHS1, SERF2, SERPINA1, SERPINB2, SERPINB7, SERPINE2, SERPINH1, SERTAD3, SESN1, SETD4, SETMAR, SEZ6L2, SFMBT1, SFN, SFRP1, SFXN4, SGCE, SGK1, SGSM1, SGSM2, SH2B3, SH3BGRL2, SH3GL3, SH3YL1, SHLD2, SIK1, SIK3, SIRT2, SIRT5, SKP1, SLC10A3, SLC10A4, SLC11A2, SLC12A8, SLC16A10, SLC16A2, SLC17A9, SLC1A3, SLC1A6, SLC20A1, SLC25A13, SLC25A15, SLC25A22, SLC25A23, SLC25A25, SLC25A36, SLC25A42, SLC25A6, SLC26A6, SLC27A1, SLC29A2, SLC29A4, SLC2A12, SLC2A14, SLC2A3, SLC2A4RG, SLC2A6, SLC30A3, SLC31A2, SLC33A2, SLC35A3, SLC35B3, SLC35C1, SLC35E3, SLC37A4, SLC38A1, SLC39A11, SLC39A4, SLC3A2, SLC41A2, SLC43A2, SLC47A1, SLC4A1AP, SLC66A3, SLC68A1, SLC6A15, SLC7A11, SLC9A1, SLITRK4, SLK, SLPI, SLX1A, SMAGP, SMARCA4, SMARCE1, SMO, SMPDL3A, SNAPC4, SNCA, SND1, SNRNP25, SNRNP35, SNU13, SNUPN, SNX10, SNX17, SNX5, SNX6, SNX8, SOAT1, SORBS2, SORD, SOSTDC1, SOX2, SOX4, SPACA6, SPAG1, SPAG16, SPAST, SPATA7, SPC24, SPC25, SPCS1, SPCS2, SPG11, SPINT2, SPIRE1, SPIRE2, SPNS2, SPOCK1, SPP1, SPPL2A, SPRY4, SQLE, SQOR, SQSTM1, SRD5A1, SREBF1, SREK1, SRGAP3, SRI, SRP14, SRP19, SRP68, SRP9, SRPRB, SRRT, SRSF1, SRSF10, SRSF5, SRSF8, SRSF9, SSBP2, SSPN, SSU72, ST13, ST3GAL4, ST3GAL5, ST6GAL1, ST6GALNAC2, STAG1, STAMBPL1, STAT2, STAT4, STK17B, STK26, STK38, STX16, STX3, STX8, STXBP2, STYXL1, SUCLG2, SUGP2, SUGT1, SUMF1, SUMF2, SUN2, SUPT5H, SUPV3L1, SUSD3, SYK, SYNCRIP, SYNGR1, SYT7, TACC1, TACC2, TAF5, TAF5L, TAGLN2, TANK, TAP1, TAPBP, TATDN1, TATDN2, TAX1BP1, TBC1D23, TBC1D31, TBCD, TBL1X, TCEA2, TCEAL3, TCEAL4, TCEAL8, TCEAL9, TCF25, TCF3, TCF7L1, TCFL5, TCP1, TDG, TEAD4, TECR, TENT5A, TEX10, TFAM, TFAP2C, TFB2M, TFDP1, TFF2, TFPI, TGFBI, TGFBR2, TGS1, THAP12, THBS3, THY1, TIA1, TIAL1, TIMM10, TIMM23, TIMP1, TIMP2, TIMP3, TIPIN, TIPRL, TJP1, TJP2, TJP3, TLE5, TLR3, TLR5, TM2D1, TM4SF19, TM6SF1, TM7SF2, TMA7, TMC4, TMC6, TMCO1, TMED10, TMED7, TMEM106B, TMEM107, TMEM123, TMEM132A, TMEM134, TMEM138, TMEM156, TMEM165, TMEM167A, TMEM187, TMEM200A, TMEM205, TMEM219, TMEM255B, TMEM38B, TMEM42, TMEM50B, TMEM51, TMEM67, TMEM71, TMEM80, TMEM9, TMEM97, TMOD1, TMPO, TMPRSS2, TMTC3, TNF, TNFAIP2, TNFRSF12A, TNFRSF14, TNFRSF21, TNFRSF25, TNFSF10, TNIP1, TNPO1, TNPO2, TNS3, TOGARAM1, TOM1L2, TOMM5, TOP1, TOP2B, TOR1A, TOX2, TP53TG3, TP63, TPCN2, TPD52L1, TPI1, TPM1, TPM2, TPM3, TPM4, TPMT, TPP1, TRAP1, TRAPPC1, TRAPPC2L, TRAPPC5, TRAPPC6A, TRAPPC9, TRIAP1, TRIB1, TRIB3, TRIM11, TRIM29, TRIM33, TRIM4, TRIM6, TRIM7, TRIML2, TRIOBP, TRIP10, TRMT10C, TRMT5, TRNT1, TSC22D1, TSC22D3, TSEN2, TSNAX, TSPAN14, TSPAN2, TSPAN33, TSPAN5, TSPAN6, TTC1, TTC19, TTC27, TTC3, TTC31, TTC32, TTYH1, TTYH3, TUBA1A, TUBA1B, TUBA1C, TUBA3D, TUBA4A, TUBB2A, TUBB3, TUBB6, TUBG2, TUSC3, TWF1, TWF2, TXNDC12, TXNIP, TXNRD1, TYK2, U2AF2, U2SURP, UBA5, UBA7, UBAP2L, UBASH3B, UBE2E1, UBE2E2, UBE2F, UBE2H, UBE2K, UBE2L3, UBE2L6, UBL5, UBP1, UBQLN1, UCHL1, UCHL3, UCK2, UCP2, UFD1, UFSP2, UHRF1, UIMC1, UPF3A, UPK1B, UPK2, UPK3B, UPP1, UQCC1, UQCRC1, UQCRFS1, URB2, URGCP, USP13, USP16, USP38, USP8, UST, UTP11, VAMP3, VANGL2, VAT1, VAV3, VBP1, VEZF1, VEZT, VIT, VNN2, VPS28, VPS29, VPS33A, VPS37B, VPS37D, VPS54, VRK2, VTCN1, WAC, WASHC5, WDFY1, WDR53, WDR54, WDR59, WDR6, WDR70, WDR72, WDR73, WDR74, WDR82, WDR83, WFDC2, WHR1, WIPI2, WLS, WNT10A, WNT3A, WNT4, WSB2, XAB2, XDH, XPC, XPNPEP1, XPO1, YIF1B, YIPF4, YIPF5, YJU2B, YME1L1, YPEL2, YPEL3, YPEL5, YRDC, ZBTB4, ZC3H12A, ZC3HAV1, ZCCHC8, ZDHHC16, ZDHHC4, ZDHHC5, ZDHHC6, ZFAND2A, ZFP36, ZFP36L1, ZFP36L2, ZFP90, ZFYVE19, ZGPAT, ZIC2, ZMIZ1, ZMPSTE24, ZMYND15, ZMYND19, ZNF16, ZNF177, ZNF217, ZNF250, ZNF266, ZNF275, ZNF277, ZNF280D, ZNF311, ZNF318, ZNF319, ZNF337, ZNF34, ZNF35, ZNF358, ZNF365, ZNF428, ZNF439, ZNF443, ZNF473, ZNF512, ZNF524, ZNF544, ZNF558, ZNF564, ZNF580, ZNF586, ZNF606, ZNF615, ZNF616, ZNF627, ZNF69, ZNF791, ZNF823, ZNF83, ZNF837, ZNF84, ZNF91, ZNFX1, ZNHIT2, ZP3, ZPR1, ZRANB2, ZSWIM4, ZSWIM7, ZW10, ZWINT, ZYG11B, ZYX
